Paper: PMC5681548
Gene lists read by software from the paper's tables and supplementary files (Rummagene). Names were converted to human gene symbols, whatever the organism studied; row order is not kept.

Column: 41467_2017_1425_MOESM5_ESM.xlsx-Batch1_2_DE_Genes-Unnamed_1
Caption: analysis of Ensembl-annotated human genes by EBSeq-HMM18 (Supplementary Data 1). Combined with RBPDB- and ATrRACT-annotated19,**2**  Supplementary Data 2
Genes (1433): RPS6KL1, SEMA6A, TUBA1C, LYST, IFT81, SCIMP, ARSK, ST14, TAF5, RAMACL, DNAJC5, MRM3, CENPM, LDLRAD4, BORCS8, HSPG2, ACVR1, OSTM1, ZNF780A, CNDP2, ZFP82, SKA3, ATP11B, GSPT2, TMEM167B, SLC16A6, LSM7, GTF3C5, IL4R, SAMM50, TCEAL9, SCD, SLC25A30, FTH1, MCU, BPHL, SPATA7, CCNB2, INF2, PDLIM1, SIGLEC5, TTK, LDLR, GABARAPL1, ZRANB3, GPR137B, IMPDH2, PIGU, CLPB, LINGO3, IL6R, SLC25A19, UBAP2, ARHGAP31, SPA17, HIF1A, FBXO41, ANKRD36, RAB34, FH, ZNF688, RMND1, SLC22A4, ABCA2, MTF1, MRPS30, BIN1, HYAL2, CDK1, PFDN4, ST6GALNAC4, NADK, ITGB7, CHERP, MAGED1, ZBED11, LNPEP, BSCL2, PPP6R1, SLC38A1, KDM1B, USP13, TUBGCP4, PDLIM2, ZNF74, STIL, WDR19, HINT3, CDKN3, UBE2S, LIN9, ACLY, EPHX1, GORASP2, NFATC1, NIPSNAP1, ZNF75D, PPAN, HSD3B7, NDUFS1, USP22, IPO7, NT5DC2, PCNX1, PTTG1, BDH1, MVP, SACK1D, LYRM4, NTHL1, ZC3H12A, BASP1, DLGAP5, RNASE1, ISOC2, ANAPC7, ANGPTL6, TRIT1, PLA2G4A, KPNA2, ABHD6, APOBEC3G, ZFP1, OBSL1, ASF1B, AATF, CD79B, GCAT, FKBP7, ARMC7, PJA1, UQCC4, TCF19, TNK2, ANKRD12, PDE4DIP, NUP210, IFFO2, SKA1, RAB11FIP2, FNDC3B, CDKL1, OSBPL2, BPI, DNAJA1, ZNF449, CHN2, LDHA, AZU1, STX11, SMARCC1, ORAI2, PIK3AP1, DGAT1, HRAS, KIF4A, SPRED1, NXPE3, ZNF821, ARHGAP22, C1QC, NHLRC3, GPT2, NTMT1, SNRNP25, ANXA11, LAMP2, RAB33A, BCL11A, BTN3A2, MEGF9, CDC42EP3, FADS3, AGL, HMGA1, AFDN, ZNF695, PSPH, ATP8B2, IRS2, NLRX1, COL18A1, RAB43, IGF1, CTU2, ME3, CCT8, AURKB, ABHD16A, IGFBP4, STK32C, KAT2B, CCDC34, HEXIM2, TFB1M, SRRT, SFMBT2, AKR1B1, CEACAM21, LIMA1, HNRNPF, CNNM3, ATP6V0E2, HOMER3, RPL39L, PDE5A, ANXA3, CBX2, SMC1A, NEIL2, PRPF8, SLC28A3, PDE6G, ICAM2, RAB31, YWHAE, RNF217, SLC7A11, MTCH2, VAV2, SLC25A40, SLC9D1, PUF60, ADCY3, TPSAB1, PTCD2, C8orf88, CLSTN1, COL6A1, PYGL, CCNB1, ACY1, SMARCD1, PRKCD, NDUFA8, TGIF2, H6PD, TMEM156, SYK, RAD54L, NUTF2, MRAS, ALDH7A1, ID3, KIF2C, ZNF670, TENT5A, SLC12A4, GCH1, MMP19, FAS, UQCC2, DCXR, BHLHE41, TOMM22, BCL7A, CCDC124, GBA1, KHK, ATP2B4, SIRPB1, HNRNPA1L2, QTRT1, TTLL1, DNAJC11, FBN2, LONP1, H2BC21, SYTL1, MLH3, AIDA, HJURP, DAB2, RBM14, NFKBID, DDX54, U2AF2, RBM19, HMGCS1, GANC, DNASE1, TTC14, RAB24, CDC50A, PINLYP, MIIP, SRSF3, CCDC28B, RPL41, TMEM243, DSTYK, MFAP3, SMC4, EIF3D, GPC2, APP, TNFAIP8, PGBD1, ARMC9, TAGAP, ZBTB47, CEP83, CDCA8, COX7B, UBR7, TMEM220, CCDC200, BCAT1, UBFD1, HSD17B10, PROS1, MBD6, ZNF618, BCL2L12, TRIM35, FBXO21, MAP3K15, LPCAT4, TICRR, GTF2H2, SLC22A15, ENPP4, CEBPD, PCCB, CAMK2G, CPD, PAPSS2, MSANTD2, H2AX, PARP8, HGF, TMBIM4, MSRA, DEPDC7, OCRL, PIP5K1A, TBKBP1, RNASE2, SLCO3A1, TMEM45A, RTN3, ERCC2, ALG1, SGPP1, BOLA2B, POLR2L, IFITM10, RHBDF2, PPME1, SCRN1, UBTD2, KIF18B, LGALS9, MFSD6, RFTN1, NUDT4, HSPB1, OPN3, PSMC3, IL27RA, TRAF4, RNF43, MXRA7, NIBAN1, CFAP97, ZNF841, ZNF232, SLC39A11, RPAP1, CARD11, RELT, PPP2R5A, MCTP1, SUN1, CCDC6, SWSAP1, NUP188, DEMA1, UBE2D1, MSR1, SUSD3, DIPK1B, HMGCR, PRELID2, HTRA4, MMP24, WDR62, ACAP2, FBXW9, SLC1A5, TSPAN14, CPNE3, ZKSCAN1, RAB8B, ATF7IP2, CCDC88B, GALNT6, BIN2, EMP1, DDX39A, PLEKHF2, DOC2A, NCAPD2, PPARGC1B, PMPCA, CLEC5A, TRAPPC14, PHB1, ANO10, CYP51A1, DDX60, LCOR, THG1L, ERI3, CD300LB, ACTR3, CLYBL, NT5C2, NCAPD3, RUMY2, RBPJ, SFXN5, ATP2A2, TMSB4X, AK4, TMEM263, ADRM1, TMEM154, NACC2, USP11, RITA1, TSPAN15, ATP11A, RTEL1, TOR1AIP1, REC8, EZH2, APEH, GHRL, PLK3, AK1, LNPK, NOG, FAM8A1, YBX3, SMPDL3A, EFNB1, H2AC18, SLC25A23, FOLR3, FAM20C, COPRS, DENND3, CWC27, TIMM10, ESCO2, SIPA1L2, TPX2, CFAP20, PRICKLE4, PFKM, GALNT3, TMIGD2, GATB, DYSF, TIMM8B, H1-2, NEK2, NQO2, USP39, LONRF3, SBNO2, FMO5, SSRP1, MTHFD2, PTPRM, RAB11FIP3, BAG3, FASTKD4, QSOX1, OAZ1, RFC1, GBE1, SLPI, EPHA1, ACAA2, ST6GALNAC6, OAF, BUB1, RPTOR, CNNM4, GNB1L, GCA, DDX51, WDR25, PASK, CIAPIN1, PFKP, TOMM34, PRKRA, NHSL3, C1QTNF4, HILPDA, ZNF827, NEDD4L, TPRG1L, CD226, DDX50, CCDC186, MAP7D3, APOE, FRAT2, CHCHD3, JAK3, RFX2, ENO2, PSMD3, MKNK1, SLC9A7, IRAK4, TPGS2, KAT2A, ZNRD2, RUMY1, MYEF2, GTSE1, UBTD1, PGD, PEMT, ACOT2, KCTD15, SLC26A6, FLOT2, NLRC5, VANGL1, DDB1, LZTFL1, CYB561D1, METAP2, FAR2, ATG7, NAMPT, MCTP2, RNF166, CFD, GADD45A, PIP4P2, SPINDOC, TLE4, NBEAL2, TUBB, DSC2, GMPPB, ROBO3, RNF149, TSC22D3, ITGB5, TRAF5, KANK2, HOXA9, ZNF438, SETD7, KATNB1, NSUN5, PFDN2, ABCA5, ALG14, HCK, MPZL3, ANXA6, RCOR1, TYW3, DOCK4, OLFML2B, SUCLA2, ERCC6L, SLC4A7, TARS1, MSN, IRF2BP1, MTURN, JDP2, NR1H2, CDKN2D, CKS2, PALD1, SLC46A1, PLD4, FUCA1, DFFA, MDH2, CITED4, PPM1L, TCTN2, CALML4, SELENOP, TMEM150A, ETS2, CENPI, TOP2A, GTF2IRD1, LLGL2, MORN2, HLTF, PSAP, PDE6B, MZT1, PRC1, HNRNPC, C1RL, IKBKG, MAPK14, HPGD, RPL3, CDCA4, PARK7, HSPA14, HNRNPD, PDK3, BRD3OS, MRPL58, CEACAM6, IGSF8, MRPL2, STK17B, NAB2, USP5, PRIM2, PLEKHA5, PRMT1, TXNRD3, APOL1, CD55, CLN8, GPSM1, ZG16B, NOPCHAP1, RRM2, MEIS1, PLD3, GRAMD2B, NRP1, ANKRD16, TMEM121B, VDAC3, MAP1LC3A, G6PD, RNF187, PIK3C2B, CNOT12, CIP2A, PIM3, DOCK5, PTPRJ, ACP5, ZNF343, IER2, KIFC1, ATXN1, AHDC1, MBOAT2, YARS1, PPP1R3D, PADI4, BIK, GYG1, KLF10, BAALC, SOX12, PARP3, LIN7A, IFT172, SLC27A5, OSTF1, LPCAT2, PSMC4, MPZL1, PLK1, CST7, RAB33B, SOWAHD, CD24, NCAPG, ACAP1, RECQL4, APMAP, S100A9, ZNF253, CCL24, TGOLN2, SLC44A1, PPDPF, SEMA4A, HMCES, SLC7A5, RAB5B, RELL1, ATP5MC3, GGTA1, LARS1, ZNF726, DYNLT2B, GNB5, DOP1B, FADS1, PKM, SLC29A2, FBXL14, SCHIP1, ENPP2, PRRG4, ADD3, DARS2, RHOBTB1, NLRP2, RNF103, PDE4D, ZNF439, GPAT2, KIF11, DEPDC1, LY6E, HACD1, NPIPB15, ERGIC1, DENND11, ITPR1, MFGE8, PAPSS1, ELP2, ZSCAN18, ANPEP, CDKN1C, LDHB, GADD45GIP1, CLIP2, SERINC2, GALNS, CHCHD2, PRPF19, NRG4, EPB41L2, PSMB5, F11R, FPR1, ZDHHC13, LPIN1, AMPD3, FRMD4A, KIF20A, STOM, MTMR2, GFOD1, INPP1, FSCN1, ANKRD13D, CSGALNACT1, POLR2H, FOXM1, TIMM9, LIPT2, DCAKD, ACACB, TMTC2, APOC1, ARID3A, TMEM150B, TPST2, SVIL, LMO7, ELL, JADE2, SNRPD3, TTF2, MYO1G, RHOBTB3, ZBED3, PLEKHA8, CYSTM1, KIF14, SOCS7, SLC25A37, TECPR2, BIRC5, CCNA2, ATP5F1B, DPCD, NOMO2, RAB20, EXTL2, FLCN, PKMYT1, RNASEL, PRKAA1, ESYT1, ATXN10, VMP1, NCAPH, CDK8, SLC51A, CBFA2T3, IDH3A, SMIM8, LAIR1, BEX4, LTB4R, GNG10, PTK2, ZNF486, GINS4, DHRS7, CYC1, BTBD6, TTC4, ESPL1, GOT1, MICU1, CDCA5, NCBP3, MOSPD2, CEP70, IPO5, ZNF704, MRPL15, ZNF230, NOMO1, GLIPR2, MMP24OS, SERPINH1, POLRMT, TUFM, WARS2, PPIA, SUV39H1, NOXA1, DHCR7, DCAF1, TASOR, AARS1, TMEM260, CARM1, TMC8, NDC80, COL23A1, PHC1, HMOX1, CEP55, PACC1, ZNF737, MRPL36, SERPINE2, ANKRD6, RGS18, POLR3D, CEP41, CTNNBL1, CYBRD1, MTSS1, ITFG2, IARS1, DTNB, BUB1B, TUBB6, MACROD1, CERCAM, CSNK2A1, ZNF202, NRIP1, DHRS12, LIMK2, STARD9, PSIP1, RAB3IL1, ZNF85, ANXA1, ZDHHC12, HNRNPA1L3, CPAP, PSMD7, MAGEH1, GLCCI1, ACACA, BNIP3, MYOF, TIGAR, ZNF595, NR1H3, ZNF260, NSMF, HEG1, MKI67, ADCY6, TSGA10, GGT5, VDAC1, CRTC3, CTSD, MSRB1, PTGS1, ITGAX, LPGAT1, NUDT19, PRELID3B, MYO1E, XYLT1, ZNF614, ABI2, SSBP2, PARPBP, SPATA24, WDR35, GIT1, DDX49, DAZAP2, ATP6AP2, KNSTRN, LPXN, LMNB2, CTR9, RUVBL2, PILRA, SLFN13, AHCY, S100A8, ABHD5, YEATS2, GSTM3, BOD1L1, ACTN1, SLA, PNMA1, ZWINT, HK1, DCTD, ILF3, GRK6, SNCA, TFDP2, TRIB1, POLI, CSKMT, MIMS2, GMDS, CKLF, CLU, DDX60L, PANK4, DHRS11, SPR, MARVELD1, AK9, SLC2A1, ADGRE5, DHCR24, RAB42, PDK4, NUSAP1, UPP1, SMIM30, LYZ, CEBPB, NME6, LRPAP1, ERAL1, ARMH1, CORO1A, FBXO9, GNG11, PGK1, YBX1, TCN1, PCCA, PMP22, POLDIP2, MICAL2, GFUS, YAE1, SURF4, TTC7B, NFIL3, LSR, SLC35C1, CCDC126, SPP1, NLN, CDC25C, TNFRSF10A, ZNF804A, FGR, KIF15, CLDND2, HOXB3, C5AR1, GNGT2, ELANE, CEP15, GLRX, ARHGAP11A, SNAPC5, DGKG, GTF2IRD2B, ANKRD36C, CLNS1A, TAF1D, ZNF32, FAM151B, HSPA1A, STAT3, DHRS9, TULP3, NOB1, LSS, NDN, CDCA2, PRXL2A, KCNN4, USP46, NQO1, IDH2, OXCT1, OLA1, RAB4A, RAC2, CHLSN, FHL1, PCYT2, ARHGAP27, RAP1GAP2, TOMM70, MTHFS, FBL, EBP, NRSN2, PPP5C, PDGFC, FBXL5, HLCS, SLC17A9, PTCD3, NFE2L3, RALB, TCF3, ZNF576, TMEM123, IFI6, HAL, AAK1, KIAA0232, SLCO2B1, ABI3, SLC2A13, NSD2, SIRPA, RPL38, TIPE2, FRAT1, C1orf21, BLMH, SERPINB2, UBE2O, PPM1G, SAPCD2, AKTIP, CCDC47, DEFA4, INCENP, TRIM32, PRR5L, TK1, SLC71A2, MELTF, KIF18A, SARS2, EIF2B3, ACBD4, DNAH17, FADS2, UBE2L3, TINF2, DNAJA4, PFDN6, ZBTB7B, MLLT3, VASH1, LYRM7, BICD1, CMBL, LAP3, WDR37, TMEM9, SPAG16, BEX3, EIF3CL, ICAM3, PGS1, PSMA5, DNPEP, AURKA, WDR54, KIDINS220, ARG2, PACSIN3, CHST14, TIMELESS, EPG5, LRRC8A, MGAT5, MLKL, DNMT1, TRO, EARS2, TBC1D8, LEPROT, CTSL, PAQR8, PROM1, TKT, ADCY4, LYPLAL1, PRKCH, QTGAL, CXCL16, SIPA1L1, TSEN54, SPARC, ZC4H2, DNAJC13, RAVER1, SPAG5, EPRS1, NUBPL, MMAB, UBB, SUCO, PTPN22, APEX1, B3GALNT1, C5AR2, CBR1, CD109, CSTA, AAMP, S1PR4, FMO4, MMP14, EHBP1L1, MND1, TIFAB, KHSRP, HERC3, H1-10, CLCF1, SLC20A1, ZNF507, PIK3CB, TSC22D1, RANGAP1, SPATC1L, SNRPC, ADAMDEC1, CSAD, ACOT7, CREM, TRIM28, LIMK1, REXO4, SLC2A3, CXCR2, TBC1D10C, SNRNP200, SDHAF3, EIF4E3, RPL26L1, DTX4, C3AR1, TP53BP1, ARHGAP23, IFT43, SNX3, ANKRD26, TRIM73, ZNHIT3, IRF2BP2, COQ10B, PHACTR1, AKIRIN2, TREM1, R3HDM4, RGS14, RIDA, CITED2, CD58, POLE4, NARS2, TMC6, DOK3, AGTRAP, CCNF, B3GNT8, PRELID3A, IGSF10, C2CD2, CHIC2, VCL, CTBS, FASN, ARRDC3, PRIM1, GRK5, MAP4K1, THOC3, PHACTR2, NPIPA5, TOP1MT, TMTC4, TANK, FANCA, EIF2S2, CD9, GGT1, RPL26, SLC16A3, ACSL1, HDAC4, SHCBP1, LCP2, KARS1, CRLF1, DNPH1, ANKH, NFYA, APOL4, FHL3, ECI2, CDK14, EPX, CYBA, GLTP, EMB, FBXO31, MPV17L2, SLC9A8, PLIN2, RIPK3, SHMT2, PRDX5, ZFTA, FBXL4, ELL2, MT2A, LILRA5, GPR84, SNRPD2, EI24, WDR74, SOCS3, SLC17A5, ABHD15, METTL9, TPSB2, IDUA, TMEM51, TARS3, AFMID, TNFSF13, ZNF519, LARS2, PRPF4, P3H3, PRDX2, CFAP68, PSMA7, ZSCAN12, PTPRE, SMO, LMNB1, GPRC5C, ADRB2, MINDY2, AIFM1, NUDT18, BCS1L, TIMM50, TDP1, RIMKLB, GMIP, SPINT2, GYS1, TMEM109, LMNA, SLC16A7, PPP1R3B, GPS2, SLC48A1, GMFG, POMGNT2, LRRC8B, DAZAP1, CHRFAM7A, TXNDC17, RRAS2, IVD, PECR, NRIP3, IFT56, PARP16, AMD1, FCAR, IRF8, CA5B, TSPYL2, DGAT2, ILF2, GNA12, ZFP64, PWP1, ACO2, ADSL, FOXN2, CSTPP1, TRIOBP, PRDX1, AGTPBP1, SCARB1, CFTR, CEP72, TRIQK, CTSO, ECSIT, ASAP1, SPC24, DGKD, ECHDC3, MRC2, DIPK1A, ATP8A1, AUTS2, SLC19A1, NT5M, FERMT3, TAGLN2, TPI1, NUP160, HOXA10, FLT3, RALGAPA2, KIF23, GAMT, SQOR, E2F2, HSD17B8, NAT14, PTK2B, SH2B2, NDUFA6, RPS18, WSB1, LST1, BHLHE40, LRRC59, UBE2C, NCAPG2, SYNJ1, ACAT2, FDFT1, HMBS, PAM, TUBA1B, ZNF138, NDUFB3, NCF4, GBGT1, DIRAS1, FMNL2, PRKACB, IFITM2, MFHAS1, PLA2G7, HMGB3, PPT2, SOD1, TRIM21, HCFC1, MXD1, TPSD1, GALM, SLC5A3, GRSF1, SH3BP2, AZI2, MRPL37, QPCT, GEMIN2, S100P, CDC20, CEACAM4, COPG1, C1QA, MSL1, ATP8B4, SAAL1, PRDM2, CP, RAB27A, ZNF320, RAP2C, CENPO, METTL13, KIAA0319L, RTCB, RDH11, FSTL3, PANK1, CDA, GDAP1, FLOT1, HYLS1, MRPS9, PRAM1, TSPO, ARL11, NUF2, BCL2A1, FARP2, MAP2K3, IRAK3, CKS1B, EGFL8, SMOX, RANBP17, DNAJC12, PSMD2, CAPRIN1

Column: 41467_2017_1425_MOESM6_ESM.xlsx-DE_Genes-Supplementary_Data_3_Expression_value_FPKM_and_clusters_of_646_common_DEGs_in_the_intersections_of_batch1_and_batch2
Caption: distinct clusters of expression of 646 genes, with 8 RBPs located in clusters 2, **3**  Supplementary Data 3
Genes (583): SCARB1, ANKRD36C, SLC9A8, CEACAM6, PPP1R3B, ZNF618, WARS2, ZKSCAN1, GPT2, STX11, FRMD4A, SLC2A3, CCNA2, SOCS3, STK17B, CITED4, ESCO2, DLGAP5, AMPD3, PTTG1, YWHAE, APP, ATP2B4, CCDC186, GALNS, COL23A1, TMEM243, INF2, CARM1, BASP1, LIMK2, CREM, CCNB1, IFT81, C1QTNF4, LINGO3, PDLIM1, TTC7B, SHCBP1, SCRN1, CTBS, TK1, BORCS8, SVIL, CRTC3, SLC25A40, NLRC5, VASH1, NOPCHAP1, LPIN1, PTCD3, ESYT1, PPT2, MTHFD2, FBN2, MARVELD1, STOM, PRELID3B, C2CD2, SPP1, JDP2, RAB11FIP2, DEFA4, HMBS, TICRR, ASAP1, CPNE3, CKS2, AHDC1, PFKM, DNAJC5, SPARC, PPP6R1, CCL24, FRAT2, DIRAS1, NEIL2, DENND11, KATNB1, BPI, NHLRC3, CDC50A, LNPK, DTX4, F11R, MAP4K1, MPZL1, GLTP, ZG16B, IRAK3, ROBO3, ASF1B, KIF18B, KDM1B, SNCA, ACTN1, EZH2, BIN2, BAALC, EIF4E3, PRDX5, IRF8, SLC28A3, TUBB, PLEKHF2, TFDP2, ZDHHC12, CENPI, KPNA2, SBNO2, ENPP2, OXCT1, MLKL, KAT2B, PALD1, SHMT2, MTCH2, UPP1, NUDT4, NUP188, EBP, PRPF19, ARHGAP23, PARP3, NFE2L3, HOXB3, SLC16A6, EPB41L2, TCEAL9, MAP7D3, ADAMDEC1, HSPB1, PHACTR1, BUB1B, MTSS1, GGTA1, TRIM28, CXCL16, NPIPA9, PPDPF, ELL2, PACC1, TSC22D3, HLTF, ACACA, ACVR1, MEIS1, NAT14, PDE4DIP, FASN, NHSL3, GYS1, LY6E, CSGALNACT1, C5AR1, ST6GALNAC4, CENPM, FSCN1, PRPF8, TTF2, ZFP1, HK1, QPCT, TNFSF13, ICAM2, DIPK1A, ZNF320, ACAA2, SLC25A30, CEP55, RNF217, ESPL1, HSD17B10, RNF149, TARS3, ILF3, PIM3, GYG1, FOXM1, U2AF2, NEDD4L, NDUFA6, ZNF75D, CXCR2, PSIP1, KARS1, CDC20, KHSRP, IKBKG, PNMA1, POMGNT2, CBFA2T3, RHOBTB3, LTB4R, LONP1, TSEN54, NT5DC2, H6PD, HIF1A, CPD, TSGA10, MORN2, YARS1, MAPK14, CYC1, YEATS2, ENO2, PLA2G7, ADSL, HMOX1, PDE6G, SOX12, NDUFB3, ACLY, FLT3, SLC1A5, ARHGAP22, NIPSNAP1, EMB, SWSAP1, AGTPBP1, NOMO1, TUFM, GIT1, ILF2, S1PR4, RIMKLB, TSC22D1, APOL1, FBXO9, RALB, GNB5, PRXL2A, LMNB1, FNDC3B, TMSB4X, MSRB1, RAVER1, ABI3, PTK2B, ZC3H12A, JADE2, CCDC126, CCNF, SSRP1, CMBL, NIBAN1, NLRP2, LILRA5, TGIF2, ZFTA, CD79B, RANGAP1, GPAT2, BAG3, SCD, AZU1, RPS6KL1, TMEM156, BIRC5, TRAF4, FAM151B, OSTM1, BCL2A1, PLD3, CYBA, PAQR8, NRP1, CLSTN1, LIMA1, SEMA6A, GBA1, NUP160, KIF23, CD55, STK32C, AKR1B1, PIP4P2, RALGAPA2, MRC2, DNMT1, ZNF232, RIDA, ACSL1, PDGFC, SLC25A37, ME3, MLLT3, AZI2, CITED2, ABHD5, SLC26A6, CHLSN, JAK3, ECI2, ANKRD6, ATP2A2, S100A9, FGR, IFI6, PTPRJ, KIF11, ZNF780A, MSR1, CDKN1C, CDK1, TUBA1B, DENND3, USP22, CDCA8, BOD1L1, KIF4A, SACK1D, SNX3, FTH1, SIPA1L2, TUBA1C, GNA12, PDK3, DOC2A, MBOAT2, RAB33B, ORAI2, TMTC2, SLC2A1, MCTP1, NRIP1, IGSF10, CLU, NQO1, CERCAM, DNPEP, IRS2, ZBTB47, INCENP, DYSF, TNFAIP8, ZNF704, MXRA7, LNPEP, PILRA, SNRPD2, CEBPB, ANO10, SMIM30, PGK1, DPCD, ATP6V0E2, FRAT1, LIMK1, ELANE, ATP8A1, FADS1, COX7B, SLC22A15, TSPYL2, GBE1, EPX, ITGB7, VCL, SCHIP1, FLOT2, ITGB5, SYTL1, SIPA1L1, SMOX, SLC16A7, RPL26, CST7, CD300LB, PRC1, S100P, KIF20A, OSBPL2, RHOBTB1, ETS2, GALM, STAT3, ZNF439, GLIPR2, GALNT6, FADS3, KIFC1, EXTL2, ATF7IP2, EMP1, GCH1, CHCHD3, AK4, PRKACB, ALDH7A1, FHL3, GOT1, TMEM9, S100A8, FADS2, SUCO, SETD7, SFXN5, CNOT12, C1QA, YBX1, LYST, CTSO, C1RL, GLRX, OPN3, PFDN2, SLC38A1, RAB31, TMEM260, LPGAT1, LPXN, HSD3B7, RAB27A, TMEM109, PRAM1, CCDC28B, RHBDF2, ARRDC3, COL6A1, SEPTIN6, UBE2S, SOWAHD, CEACAM4, ACAP1, NBEAL2, TOP2A, FAS, ADCY6, ANPEP, CLDND2, PGD, MYOF, ZNF449, SLC25A23, ZRANB3, PGS1, HSPG2, FBXO21, FBXO41, CD109, ACP5, TENT5A, TIMELESS, IGFBP4, ICAM3, TPX2, CDK14, FSTL3, TRAF5, IGSF8, SLC51A, FAM8A1, OCRL, EIF3CL, CALML4, PMP22, TXNDC17, DSC2, SEMA4A, APOC1, MMAB, ANXA11, RNASE1, DFFA, HJURP, HDAC4, ZNF85, RPL39L, TBC1D8, DNAJA4, RAB43, POLDIP2, CLEC5A, TRIB1, PRELID3A, FUCA1, CBR1, NTMT1, GPR137B, RAB3IL1, PLIN2, SMC1A, SLC25A19, GSPT2, OAF, SLC7A11, PSMA7, TNFRSF10A, TECPR2, LDHA, ACAP2, TIMM10, PRRG4, FHL1, C1orf21, USP11, FAM20C, PTGS1, G6PD, C1QC, NLN, DNAJA1, ATP8B2, PEMT, RAB34, OBSL1, PTPN22, SIRPB1, H1-2, ARMH1, NAMPT, BEX3, NRSN2, QTRT1, SPINDOC, TMEM263, NCAPD3, PSMD2, PRDX1, TCTN2, NSUN5, NCAPD2, HMGCR, TTC14, TOMM34, ATP8B4, AURKA, PRKCD, HRAS, SLFN13, MFHAS1, ADRB2, PPP1R3D, LMNA, DNAJC12, DNAJC13, SELENOP, FCAR, MMP19, DHRS9, CNNM4, CTSL, OSTF1, CLIP2, USP13, HOXA9, MOSPD2, BCAT1, KLF10, PLD4, FBL, MFGE8, NSMF, SMARCD1, RAB33A, ADCY3, RTN3, MICAL2, TPSAB1, SLC9A7, TUBB6, TAGAP, TREM1, NCAPG, SLC7A5, HGF, NR1H3, CDCA2, KIF2C, SERPINB2, PRKAA1, RAD54L, NFIL3, KCNN4, ZBED3, ITGAX, MAGEH1, SPAG5, INPP1, TPSD1, DHCR24

Column: 41467_2017_1425_MOESM6_ESM.xlsx-DE_Genes-Unnamed_1
Caption: distinct clusters of expression of 646 genes, with 8 RBPs located in clusters 2, **3**  Supplementary Data 3
Genes (582): HIF1A, PRXL2A, RALGAPA2, NSMF, CCNA2, MMP19, MTCH2, RHOBTB1, TNFAIP8, TPSD1, LINGO3, NBEAL2, SCRN1, CSGALNACT1, SLC9A8, TMEM260, DPCD, ANPEP, ILF2, BAALC, EPB41L2, ATP2A2, GIT1, SLC9A7, TRAF4, SLC16A7, YBX1, EPX, MAP4K1, CNNM4, PRAM1, GPAT2, SFXN5, RPL39L, APOC1, FHL1, INCENP, BCL2A1, FNDC3B, SLC25A40, NLN, PGD, SIPA1L2, DNPEP, CST7, PRPF19, ENPP2, SIRPB1, POLDIP2, CTSO, PRDX5, NHLRC3, TARS3, ADCY6, ANO10, CARM1, PTCD3, CLIP2, NT5DC2, EIF4E3, SEMA6A, BOD1L1, KCNN4, PDLIM1, AURKA, OSBPL2, HMGCR, PTGS1, S100A9, ATP6V0E2, AK4, KLF10, CPNE3, CEACAM4, FADS2, NDUFB3, USP13, ZBTB47, FRAT2, PSMD2, INF2, CERCAM, GSPT2, EMP1, HSD17B10, ORAI2, ARMH1, SCHIP1, ZNF618, TIMELESS, NFIL3, FRMD4A, ATP2B4, PPP6R1, RAB33A, SLC1A5, JAK3, ZKSCAN1, NR1H3, PIM3, MBOAT2, EMB, BIRC5, CDC50A, IKBKG, TPSAB1, CITED2, NAT14, PRDX1, ASAP1, DSC2, QPCT, NCAPD3, DOC2A, OAF, SERPINB2, MMAB, PLD3, KATNB1, MRC2, RAVER1, KAT2B, ZNF439, ESPL1, ZDHHC12, HOXB3, SLC25A37, FGR, PRKCD, DNAJA1, ETS2, SLC16A6, ROBO3, SNCA, CENPM, TUBA1C, RPL26, MFGE8, FCAR, TRIB1, CDK1, CCDC126, NCAPG, STX11, JADE2, LILRA5, HOXA9, CYC1, HJURP, SLC2A1, MCTP1, FAM8A1, S100A8, CENPI, SYTL1, WARS2, AMPD3, SLC38A1, RNASE1, SUCO, GALNS, IFT81, RTN3, ENO2, MXRA7, ABI3, MSR1, PRELID3B, AKR1B1, TTF2, SLC25A19, EXTL2, TREM1, ANKRD6, ICAM2, LMNA, TICRR, ELL2, CLSTN1, FBXO41, PTTG1, BEX3, LNPEP, STK17B, NOMO1, PNMA1, BAG3, OXCT1, ZNF704, DNAJC13, GBA1, SLC28A3, NEIL2, CHLSN, FAM20C, ILF3, MFHAS1, KIFC1, KHSRP, NLRP2, PFDN2, TSPYL2, IGSF8, BASP1, FBN2, LIMK2, YWHAE, TCTN2, CRTC3, SETD7, USP11, BPI, HMOX1, TECPR2, POMGNT2, DLGAP5, ESYT1, APP, AHDC1, UBE2S, ITGB7, SNRPD2, KPNA2, ZNF85, SPARC, IRS2, SLC22A15, CEACAM6, SLC7A5, S100P, ZRANB3, SLC51A, KDM1B, ACACA, LTB4R, BUB1B, GNA12, USP22, FTH1, APOL1, PPP1R3D, LONP1, CLU, ACP5, TMEM9, SPAG5, PLD4, MEIS1, CLDND2, GLIPR2, RIMKLB, CTBS, NUP160, PPP1R3B, MICAL2, SLC26A6, LY6E, RAB43, ACTN1, DENND11, PILRA, LYST, ABHD5, OCRL, YARS1, TMSB4X, DNAJC12, RHOBTB3, SLFN13, MSRB1, TPX2, ARRDC3, LPGAT1, HSD3B7, DIRAS1, PDGFC, NLRC5, DIPK1A, OSTF1, SVIL, SOX12, CALML4, MLLT3, PRPF8, PLA2G7, ZFP1, LIMA1, TRIM28, ALDH7A1, ME3, FSCN1, ITGB5, ACVR1, COX7B, MLKL, SACK1D, IFI6, KARS1, ACAP2, TSC22D1, NRSN2, IRF8, FOXM1, FBXO21, KIF20A, TXNDC17, GOT1, NRP1, TOMM34, TTC7B, CYBA, MTSS1, FAM151B, SBNO2, SPINDOC, NTMT1, TFDP2, GLTP, MTHFD2, PRC1, STOM, BORCS8, DNAJC5, SMARCD1, TUBB6, COL23A1, IGSF10, ACAA2, ICAM3, DHCR24, GPR137B, HGF, RNF217, NIPSNAP1, TUBA1B, S1PR4, GYS1, MYOF, TMEM243, ZBED3, TUBB, PRKACB, FBXO9, GBE1, ATP8B2, RAB3IL1, FADS1, NCAPD2, PGK1, CD300LB, ZNF320, FAS, ELANE, CBFA2T3, TOP2A, RAD54L, ZNF449, HMBS, LNPK, GLRX, CBR1, GGTA1, C5AR1, TGIF2, FHL3, ARHGAP22, COL6A1, RAB11FIP2, CTSL, STK32C, CHCHD3, TSEN54, NSUN5, FASN, ZNF75D, C2CD2, CITED4, ATF7IP2, MAGEH1, ADAMDEC1, CLEC5A, DTX4, TIMM10, ACLY, GCH1, NUDT4, CREM, PSIP1, DYSF, SIPA1L1, DNAJA4, ZC3H12A, HDAC4, SNX3, HLTF, CEP55, ANXA11, C1orf21, SCARB1, BIN2, PTPN22, EBP, PSMA7, RNF149, PTPRJ, LDHA, SIGLEC5, NUP188, TENT5A, JDP2, NRIP1, UPP1, VASH1, HK1, LPIN1, TK1, FLT3, PIP4P2, CDK14, NDUFA6, ZG16B, EIF3CL, RAB27A, VCL, DEFA4, ADRB2, SHMT2, TNFSF13, LMNB1, LPXN, PHACTR1, LIMK1, CXCR2, PRKAA1, STAT3, C1QTNF4, TRAF5, MAPK14, SMC1A, PDE4DIP, SLC7A11, PAQR8, SOWAHD, OPN3, PEMT, NOPCHAP1, TAGAP, CKS2, PALD1, ATP8A1, CD79B, TBC1D8, NIBAN1, HRAS, TMTC2, DHRS9, CCNF, ZNF232, TTC14, U2AF2, INPP1, ADCY3, ANKRD36C, SHCBP1, AGTPBP1, TUFM, SLC25A23, RHBDF2, MARVELD1, GALM, ZNF780A, SMIM30, DFFA, CDCA2, MORN2, PLEKHF2, NAMPT, MOSPD2, RPS6KL1, ADSL, MAP7D3, CEBPB, PARP3, TMEM109, NEDD4L, RANGAP1, ZFTA, RAB34, CD55, TCEAL9, RIDA, CCL24, ACSL1, TSGA10, ECI2, PGS1, KIF11, TMEM156, SSRP1, SCD, AZI2, FADS3, KIF23, RAB31, CCNB1, FBL, PTK2B, CDCA8, YEATS2, PRELID3A, SOCS3, ST6GALNAC4, GPT2, FRAT1, C1QA, HSPG2, F11R, CDKN1C, H1-2, CNOT12, FSTL3, TMEM263, KIF4A, NQO1, SPP1, QTRT1, H6PD, GNB5, IGFBP4, FLOT2, EZH2, ITGAX, PMP22, DENND3, C1RL, GALNT6, DNMT1, SMOX, ASF1B, RALB, C1QC, HSPB1, PACC1, CDC20, OBSL1, RAB33B, TNFRSF10A, SWSAP1, ACAP1, CD109, IRAK3, PPT2, AZU1, ESCO2, PRRG4, CCDC186, PDK3, TSC22D3, GYG1, OSTM1, KIF2C, PDE6G, SEMA4A, SELENOP, SLC2A3, PPDPF, MPZL1, BCAT1, CXCL16, ATP8B4, CPD, KIF18B, CCDC28B, NHSL3, NFE2L3, CMBL, ARHGAP23, G6PD, PFKM, PLIN2, FUCA1, SLC25A30

Column: 41467_2017_1425_MOESM7_ESM.xlsx-Sheet1-Supplementary_Data_4_Expression_value_FPKM_of_common_RNA_binding_proteins_RBPs_in_the_intersections_of_batch1_and_batch2; 41467_2017_1425_MOESM7_ESM.xlsx-Sheet1-Unnamed_1
Caption: or G differentiation were analyzed to identify the key RBP genes. Among these genes, **4**  Supplementary Data 4
Genes (7): SNRPD2, YBX1, ZC3H12A, KHSRP, TTC14, U2AF2, RAVER1
